Paper: PMC5306400
Gene lists read by software from the paper's tables and supplementary files (Rummagene). Names were converted to human gene symbols, whatever the organism studied; row order is not kept.

Column: fnins-11-00074.nxml--Gene
Caption: also confound the variable we are attempting to define: the capability of suicide (Table **4**)  Gene expression findings in postmortem suicide brainsCRHR1CRHGR-alphaFKBP5POMC5HT2A5HT2CTHα2 adrenergic receptorβ2 adrenergic receptorCOMTBDNFNGFTRKBTRKAPI-3CREB
Genes (12): NTRK1 NGF COMT TH CRH PI3 CRHR1 POMC CREB1 BDNF FKBP5 NTRK2
